Paper: PMC8081283
Gene lists read by software from the paper's tables and supplementary files (Rummagene). Names were converted to human gene symbols, whatever the organism studied; row order is not kept.

Column: 10815_2021_Article_2192.nxml--Receptor
Caption: hCoVs were identified by systematic literature review and the list is given in Table **1**  Summary of host receptors of coronaviruses that infect humansACE2ANPEPBSGDPP4GOLGA7LGALS1NRP1ZDHHC5
Genes (8): ACE2, ANPEP, BSG, DPP4, GOLGA7, LGALS1, NRP1, ZDHHC5

Column: 10815_2021_2192_MOESM7_ESM.xlsx-Sheet1-Unnamed_1
Caption: 216 genes that were common in both the epiblast and day 7 trophectodermal lineage; 176**8**  (XLSX 46 kb)
Genes (1039): AARS2, ABCB7, ABHD12B, ABHD15, ABHD17A, ACADS, ACO2, ACOT1, ACOT8, ACOT9, ACP2, ACSL3, ACSL4, ACTC1, ACTR1B, ACTR3B, ACTRT3, ACVR2A, ADAM10, ADAM18, ADAMTS3, ADCK5, ADGRL2, ADM5, ADORA2B, AEN, AFG1L, AGA, AIRIM, AK1, AK4, AK7, AKNA, ALAS1, ALDH1A1, ALDH2, ALDH9A1, ALG1, ALG2, ALPL, ALX3, AMACR, ANGPT4, ANKRD36, ANKRD61, ANKS6, APELA, APIP, APOA2, APOA4, APOO, ARHGEF26, ARHGEF3, ARID3A, ARL13B, ARL4A, ARL6IP1, ARMC8, ARMC9, ARMCX1, ARMCX5-GPRASP2, ARNT, ARRDC3, ARSK, ART5, ASB15, ASGR2, ASRGL1, ASTN2, ATF6, ATL3, ATP11B, AXIN2, AXL, B3GALT6, B3GNT7, B3GNT8, B4GALT2, B4GALT4, BACE1, BAIAP2L2, BBS9, BCAP29, BEX3, BID, BLOC1S3, BLVRA, BMAL1, BMP4, BMP8A, BMPR1A, BOP1, BRDT, BRI3, BRSK1, C17orf100, C17orf75, C1orf122, C1orf216, C1orf226, C1orf74, C3orf52, C4orf51, C8orf82, C8orf88, CALB1, CAP2, CAPG, CARD10, CASK, CASQ1, CAVIN1, CBX4, CC2D2A, CCDC112, CCDC116, CCDC159, CCDC22, CCDC61, CCDC81, CCDC86, CCL2, CCNI2, CCNJ, CCR1, CCR7, CD14, CD19, CD302, CD46, CD58, CD68, CD70, CDC42BPB, CDC42EP2, CDCA8, CDIN1, CDK20, CDKN2C, CEBPB, CELA1, CENPI, CFAP263, CFLAR, CGA, CHIC2, CHMP4C, CHRNE, CIB3, CLCC1, CLEC12A, CLEC2L, CLK4, CLMP, CLN8, CMIP, CNIH4, CNNM2, CNOT12, CNOT8, CNP, CNPY4, CNR2, COCH, COG3, COPG2, COX4I2, CPA1, CPD, CPNE8, CPOX, CPPED1, CPVL, CRH, CROT, CRYBA2, CRYGD, CSRNP1, CSRP2, CSTF2T, CT83, CTSA, CTSC, CTSF, CXADR, CXCL12, CYP1A1, CYP1B1, CYP26A1, CYP2E1, CYP2S1, CYTH1, DAAM2, DCP1B, DCUN1D2, DDOST, DDX19B, DDX43, DEGS1, DEMA1, DEPTOR, DET1, DGCR6, DHODH, DHRS1, DHRS3, DKKL1, DLGAP2, DLL3, DLX2, DNAAF10, DNAAF9, DNAH3, DNAJB11, DNAJB2, DNAJB4, DNAJB9, DNAJC11, DNAJC13, DNAJC3, DNAL1, DNASE1L3, DND1, DNMBP, DOK3, DPH1, DPP4, DPY19L3, DRC11, DSC3, DTD2, DTNB, DUSP1, DUSP22, DUSP4, DVL3, DYNC2I1, EAF2, EBAG9, EBI3, ECHDC3, ECI2, EDNRB, EFHC1, EGFL7, EGLN3, EIPR1, ELL2, ELMOD2, EMC10, EME1, EN1, ENC1, ENDOD1, ENOX2, ENTPD1, ENTPD4, ENTPD8, ENTREP3, EPB41L1, EPB41L5, EPHA1, EPHX3, EPHX4, EPOP, EPSTI1, ERMN, ERP44, ERVV-2, ESAM, EVA1B, EXD3, EXOC2, EXOC4, EXPH5, F2RL1, F3, FA2H, FAAP20, FAAP24, FAM110B, FAM133B, FAM151A, FAM161A, FAM161B, FAM222A, FAM234B, FAM9C, FARP1, FARP2, FARSB, FBF1, FBXL12, FBXO31, FBXW11, FBXW8, FER, FGF13, FGFR1, FIGNL2, FIRRM, FITM2, FKBP5, FMR1NB, FN3K, FOS, FOXH1, FOXP1, FOXR1, FREY1, FRMD5, FRS3, FUCA1, FUCA2, FUNDC1, FUZ, FXN, GABPB1, GAGE2B, GALK2, GALNS, GALNT7, GALR2, GAS2L1, GAST, GATB, GBA1, GBX2, GCC1, GJB3, GJB7, GLB1, GLIS2, GMIP, GNA12, GNB3, GOLGA8B, GOLM1, GOLT1A, GPAA1, GPR137, GPR161, GPR183, GPR19, GPR83, GRAMD4, GSK3A, GSR, GSTO1, GTF2H2, GTF2H2C_2, H2AC11, H2AC12, H2AC13, H2AC17, H2AC20, H3C12, H3C2, H4C2, H4C5, HABP4, HAMP, HBP1, HCN3, HDHD2, HERC2, HEXB, HIGD1B, HIGD1C, HINT2, HIP1R, HIVEP2, HJURP, HNRNPUL2, HOPX, HOXD1, HSPA5, HUNK, HVCN1, HYAL4, IAH1, IDH1, IDS, IFI30, IFITM1, IFT46, IFT54, IFT57, IGFBP6, IGLL1, IGSF8, IL18BP, IL34, ING4, INIP, INO80B, INPP5D, INSL4, INSL6, IPO11, IRF7, IRX2, IRX4, ISL1, ITLN2, ITM2A, ITPR2, ITPRIP, JAG1, JAML, JAZF1, JUND, KATNAL1, KCNAB3, KCNJ3, KCNRG, KCNS3, KCTD15, KCTD6, KDM5D, KDSR, KHDC1L, KIAA0040, KIAA0825, KIAA1328, KIDINS220, KIF13B, KIF2C, KLB, KLF15, KLRG1, KRABD5, KRCC1, LACTB2, LAMB2, LAYN, LDHD, LEMD1, LEPR, LEPROT, LGALS13, LHX4, LIM2, LIN52, LINS1, LIPA, LIPT1, LMAN2L, LMBR1L, LONP2, LPAR2, LPIN3, LPXN, LRCH1, LRCH3, LRIG3, LRRC42, LRRCC1, LRSAM1, LTO1, LVRN, LY6G5C, LYSMD3, LZTS2, M1AP, MAGEA11, MAGEB2, MAGEC1, MAGEC2, MAML3, MANEA, MANSC1, MAP2K6, MAPKAPK2, MAPRE2, MARVELD2, MAST3, MATCAP2, MATN3, MBOAT1, MCC, MED20, MED26, MEF2A, MERTK, MEST, METTL14, METTL21A, METTL23, METTL27, MEX3A, MFAP5, MFGE8, MFSD2A, MFSD8, MGST2, MICA, MICAL2, MICB, MINDY4, MKLN1, MLF1, MMUT, MNS1, MOSPD1, MOSPD2, MPPE1, MPV17L, MPZ, MREG, MRGPRX2, MRS2, MSANTD4, MSMB, MSMP, MSX2, MTRR, MX1, MYCL, MYCN, MYD88, MYPOP, N4BP2, NAGA, NANOG, NANOGNB, NAPB, NAV1, NBPF15, NCK2, NCOR2, NCR1, NDST1, NEK1, NEMP1, NEU3, NEURL2, NFIL3, NFX1, NGLY1, NICN1, NIPAL1, NKIRAS1, NLE1, NLGN2, NNT, NOG, NOS1AP, NOS3, NOSTRIN, NPBWR1, NPFF, NPIPB5, NPL, NPPA, NPW, NQO1, NR2F2, NR4A1, NR4A2, NRG4, NRSN2, NSL1, NSUN7, NT5DC2, NT5DC3, NT5E, NTAQ1, NTF3, NUAK1, NUDT13, NUDT17, NUDT19, NUDT9, NUP42, NUP62CL, NYNRIN, OCLN, OGFOD2, OGFRL1, OR2B6, OSGIN1, OSR2, OSTM1, OTUD3, P2RX5, P2RY13, P4HA1, PABPC1L, PACC1, PACSIN1, PAEP, PAGE2B, PAK4, PALM3, PAOX, PAX9, PBX2, PCBD2, PCGF5, PCMTD1, PCP4, PDCL2, PDIA3, PDIA6, PDZD11, PEMT, PEX10, PEX11B, PEX11G, PEX14, PEX19, PFKL, PHETA2, PHTF2, PICK1, PIGG, PIGK, PIGL, PIGP, PIK3C3, PIK3IP1, PIP4K2A, PISD, PITPNM1, PIWIL2, PIWIL4, PKIA, PKP2, PLA2G2A, PLBD1, PLCD4, PLD1, PLEKHG4B, PLEKHM1, PLK1, PLK3, PLOD1, PLPPR2, PLSCR1, POLR2M, POT1, POU6F1, PPIC, PPIE, PPP1R18, PRAP1, PRDM10, PRELID3A, PRICKLE4, PRMT9, PRODH, PRPF19, PRPF3, PRPS1L1, PRPSAP1, PRR23B, PRR9, PRRG2, PRRT2, PRUNE1, PSD4, PTAFR, PTBP2, PTCD2, PTGR1, PTK2B, PTMS, PTOV1, PTPN5, PTPRK, PURA, PXYLP1, PYCARD, PYGM, QDPR, QPCT, QTMAN, R3HCC1, RAB12, RAB37, RAB39A, RAB43, RABL6, RAD23B, RAD52, RAP1B, RAP2A, RASA2, RASGEF1A, RBKS, RCOR2, RDM1, REC8, RETSAT, RFFL, RFPL4B, RFT1, RFX5, RGCC, RGP1, RINT1, RMDN1, RND3, RNF169, RNF170, RNF187, RNF212B, RNF5, RNFT2, RNLS, RNPEP, RORA, RPAP2, RPN1, RPN2, RPRM, RPS6KA4, RPS6KA5, RSKR, RSPH9, RTP3, RUMY2, RUNX1, RXRA, RXRB, S100A2, SACK1D, SACK1E, SAMD1, SAMD10, SAYSD1, SCAMP2, SCD5, SCGB3A2, SCMH1, SCML2, SCN8A, SDHC, SEC11C, SEC23A, SEC24A, SEC31B, SEC61A1, SELENOI, SELENOP, SEMA4A, SEMA6D, SENP2, SENP7, SERPINE1, SERPINE2, SGTB, SH2B3, SH3BP1, SH3BP2, SHCBP1, SHISAL2B, SHPK, SIAE, SLC12A8, SLC16A11, SLC16A6, SLC17A5, SLC22A5, SLC25A18, SLC25A19, SLC25A28, SLC25A35, SLC25A44, SLC29A2, SLC30A6, SLC31A1, SLC35A2, SLC35B2, SLC35D4, SLC35E4, SLC35F6, SLC38A3, SLC38A9, SLC39A1, SLC40A1, SLC4A11, SLC4A8, SLC66A2, SLC7A6OS, SMAD7, SMARCA1, SMCR8, SMIM20, SMIM3, SMIM5, SMOC2, SMPDL3B, SNX30, SOAT2, SOCS1, SOCS5, SOX12, SOX13, SPAG1, SPARC, SPATA17, SPATA18, SPATA7, SPDYA, SPEN, SPESP1, SPINK1, SPTBN1, SSBP4, ST3GAL1, ST3GAL2, ST3GAL4, ST7, STARD4, STAT3, STEAP1, STEAP1B, STIL, STK10, STK17B, STPG1, STT3A, STXBP1, STXBP3, STYK1, SUGCT, SUMF2, SUSD2, SUV39H1, SYPL1, SYT17, SYT2, TAAR5, TACC3, TANC2, TANGO2, TANGO6, TARS2, TAS2R5, TASP1, TBC1D12, TBL1X, TBL2, TBX2, TBXA2R, TCAF1, TCEA3, TCEAL1, TCEAL4, TCF20, TCL1B, TDRD7, TEK, TEKT3, TESK2, TEX11, TEX264, TEX35, TFF1, TFF2, TGFB1, TGFBI, THAP6, THG1L, TINAGL1, TIPE2, TKTL1, TLCD4, TLNRD1, TM7SF3, TMBIM1, TMBIM4, TMC6, TMED9, TMEM101, TMEM109, TMEM116, TMEM125, TMEM131L, TMEM168, TMEM17, TMEM171, TMEM175, TMEM177, TMEM179B, TMEM184C, TMEM185A, TMEM191B, TMEM25, TMEM250, TMEM35B, TMEM37, TMEM42, TMEM43, TMEM45B, TMEM50B, TMEM87B, TMPPE, TMSB15B, TNFAIP3, TNFRSF1B, TNFSF13B, TNK2, TNNT2, TNS1, TPBG, TPGS2, TPP1, TPST2, TRAM1L1, TRAPPC14, TREML2, TRIM14, TRIM17, TRIM41, TRIM45, TRIM65, TRIO, TSEN2, TSEN54, TSLIG3B, TSPAN33, TSPAN4, TSPYL6, TSTD1, TTC13, TTC31, TTC39B, TTLL3, TUBB3, TUBB4A, TUFT1, TVP23B, TXNDC11, UBALD2, UBE2H, UBE2NL, UBE3B, UBL3, UBR5, UEVLD, UFSP1, UGCG, UGDH, USP15, USP18, USP27X, USP30, USP31, USP40, USP49, VANGL1, VCX3B, VEGFB, VPS35L, VPS50, VRK2, VSIR, WDCP, WDR44, WDR53, WDR55, WNT1, XAB2, XRCC2, YAP1, YIPF1, YPEL2, ZBTB1, ZBTB7A, ZBTB7C, ZC3H12A, ZCCHC14, ZDHHC21, ZDHHC9, ZFHX3, ZFP28, ZFP37, ZFYVE27, ZKSCAN1, ZMAT5, ZNF112, ZNF121, ZNF133, ZNF141, ZNF169, ZNF174, ZNF180, ZNF189, ZNF214, ZNF223, ZNF224, ZNF225, ZNF268, ZNF273, ZNF280B, ZNF283, ZNF284, ZNF296, ZNF343, ZNF382, ZNF383, ZNF408, ZNF425, ZNF45, ZNF461, ZNF484, ZNF487, ZNF501, ZNF512, ZNF530, ZNF548, ZNF559, ZNF564, ZNF57, ZNF571, ZNF573, ZNF578, ZNF582, ZNF583, ZNF595, ZNF613, ZNF615, ZNF626, ZNF649, ZNF689, ZNF708, ZNF726, ZNF732, ZNF77, ZNF790, ZNF879, ZNRF1, ZRSR2, ZSCAN10, ZUP1, ZXDC

Column: 10815_2021_2192_MOESM7_ESM.xlsx-Sheet1-Unnamed_2
Caption: 216 genes that were common in both the epiblast and day 7 trophectodermal lineage; 176**8**  (XLSX 46 kb)
Genes (209): ABCC4, ACAT2, ACE2, ACP5, ADAM15, ADCY3, ADTRP, ALPG, ALPP, AMOTL1, ANXA6, ARAF, ARHGAP18, ASAH1, ATP6AP1, ATP6V0A4, ATP6V0D2, ATP8B1, C1GALT1C1, C4BPB, C4orf33, CABYR, CCDC85B, CCNE1, CCZ1, CD47, CD53, CD55, CD59, CDC34, CDK1, CDKN1C, CDX2, CEP57L1, CERS4, CFL2, CHAF1B, CHID1, CLDN10, CNOT6L, CNTNAP2, COMT, CTSB, CTSL, CXCR4, DAB2, DDIT4, DENND1C, DHCR24, DHCR7, DIPK1A, DMRTB1, DNASE2, DRC9, DUSP5, EBP, EFNA1, ELOVL6, ENPEP, EPCAM, ESRRB, EXD2, FABP3, FBXL19, FEZ2, FLYWCH1, FSTL1, FUOM, GAL, GALK1, GALNT10, GALNT6, GDPD3, GFUS, GLIPR2, GLRX, GLUD2, GORASP1, GPRC5A, H2BC3, H2BC9, H3C3, H4C11, HAPLN1, HAVCR1, HERPUD1, HES2, HOXB4, HSF2, IDH2, IFNAR2, IGDCC3, IL10RB, KCNN2, KCTD12, KLC2, KLHL15, KLRG2, KRT18, LAMP2, LIPH, LLGL2, LMOD2, LPCAT3, LRPAP1, LSS, LYPD3, MADD, MCOLN1, METRNL, MEX3D, MID1IP1, MINDY3, MNMIP1, MSMO1, MYL11, MYL7, MYO18A, NAALAD2, NANP, NCEH1, NEIL3, NEK6, NIM1K, NMU, NPC2, NSF, OSBPL6, PAGE2, PAGE5, PDLIM1, PEX11A, PEX3, PHOSPHO1, PIBF1, PIP5K1B, PLD6, PODXL, POU5F1, POU5F1B, PPP1R9B, PPT1, PROM1, PRPS1, PRSS23, PRSS8, PTGES, QPCTL, RDH13, RFK, RGS13, RINL, RTN3, S100A16, SCPEP1, SGPL1, SLC12A3, SLC15A2, SLC16A1, SLC18B1, SLC19A3, SLC1A3, SLC28A3, SLC2A1, SLC34A2, SLC35F2, SLC35F5, SLC39A14, SLC7A3, SLC7A4, SLCO2B1, SMIM1, SNX2, SNX8, SOAT1, STK11, STXBP6, SUMF1, SVIP, SYBU, SYK, TACSTD2, TAGLN2, TCTN1, TMEM128, TMPRSS13, TMPRSS2, TMPRSS4, TOM1L1, TOR1AIP1, TRIM29, TRMT2B, TSEN15, TSPAN6, TTC28, TULP2, TXNIP, USH1C, USP4, VEGFA, VSIG10, WNT6, ZDHHC4, ZFP69B, ZMYND11, ZNF251, ZNF730, ZNF787, ZSWIM3

Column: 10815_2021_2192_MOESM6_ESM.xlsx-Sheet4-Unnamed_173
Caption: identified 1453 differentially expressed genes between ACE2+TMPRSS2+ and ACE2–TMPRSS2– cells (Fig. 4, Supplementary Table **7**)  (XLSX 2048 kb)
Genes (1248): AARS2, ABCB7, ABCC4, ABHD12B, ABHD15, ABHD17A, ACADS, ACAT2, ACE2, ACO2, ACOT1, ACOT8, ACOT9, ACP2, ACP5, ACSL3, ACSL4, ACTC1, ACTR1B, ACTR3B, ACTRT3, ACVR2A, ADAM10, ADAM15, ADAM18, ADAMTS3, ADCK5, ADCY3, ADGRL2, ADM5, ADORA2B, ADTRP, AEN, AFG1L, AGA, AIRIM, AK1, AK4, AK7, AKNA, ALAS1, ALDH1A1, ALDH2, ALDH9A1, ALG1, ALG2, ALPG, ALPL, ALPP, ALX3, AMACR, AMOTL1, ANGPT4, ANKRD36, ANKRD61, ANKS6, ANXA6, APELA, APIP, APOA2, APOA4, APOO, ARAF, ARHGAP18, ARHGEF26, ARHGEF3, ARID3A, ARL13B, ARL4A, ARL6IP1, ARMC8, ARMC9, ARMCX1, ARMCX5-GPRASP2, ARNT, ARRDC3, ARSK, ART5, ASAH1, ASB15, ASGR2, ASRGL1, ASTN2, ATF6, ATL3, ATP11B, ATP6AP1, ATP6V0A4, ATP6V0D2, ATP8B1, AXIN2, AXL, B3GALT6, B3GNT7, B3GNT8, B4GALT2, B4GALT4, BACE1, BAIAP2L2, BBS9, BCAP29, BEX3, BID, BLOC1S3, BLVRA, BMAL1, BMP4, BMP8A, BMPR1A, BOP1, BRDT, BRI3, BRSK1, C17orf100, C17orf75, C1GALT1C1, C1orf122, C1orf216, C1orf226, C1orf74, C3orf52, C4BPB, C4orf33, C4orf51, C8orf82, C8orf88, CABYR, CALB1, CAP2, CAPG, CARD10, CASK, CASQ1, CAVIN1, CBX4, CC2D2A, CCDC112, CCDC116, CCDC159, CCDC22, CCDC61, CCDC81, CCDC85B, CCDC86, CCL2, CCNE1, CCNI2, CCNJ, CCR1, CCR7, CCZ1, CD14, CD19, CD302, CD46, CD47, CD53, CD55, CD58, CD59, CD68, CD70, CDC34, CDC42BPB, CDC42EP2, CDCA8, CDIN1, CDK1, CDK20, CDKN1C, CDKN2C, CDX2, CEBPB, CELA1, CENPI, CEP57L1, CERS4, CFAP263, CFL2, CFLAR, CGA, CHAF1B, CHIC2, CHID1, CHMP4C, CHRNE, CIB3, CLCC1, CLDN10, CLEC12A, CLEC2L, CLK4, CLMP, CLN8, CMIP, CNIH4, CNNM2, CNOT12, CNOT6L, CNOT8, CNP, CNPY4, CNR2, CNTNAP2, COCH, COG3, COMT, COPG2, COX4I2, CPA1, CPD, CPNE8, CPOX, CPPED1, CPVL, CRH, CROT, CRYBA2, CRYGD, CSRNP1, CSRP2, CSTF2T, CT83, CTSA, CTSB, CTSC, CTSF, CTSL, CXADR, CXCL12, CXCR4, CYP1A1, CYP1B1, CYP26A1, CYP2E1, CYP2S1, CYTH1, DAAM2, DAB2, DCP1B, DCUN1D2, DDIT4, DDOST, DDX19B, DDX43, DEGS1, DEMA1, DENND1C, DEPTOR, DET1, DGCR6, DHCR24, DHCR7, DHODH, DHRS1, DHRS3, DIPK1A, DKKL1, DLGAP2, DLL3, DLX2, DMRTB1, DNAAF10, DNAAF9, DNAH3, DNAJB11, DNAJB2, DNAJB4, DNAJB9, DNAJC11, DNAJC13, DNAJC3, DNAL1, DNASE1L3, DNASE2, DND1, DNMBP, DOK3, DPH1, DPP4, DPY19L3, DRC11, DRC9, DSC3, DTD2, DTNB, DUSP1, DUSP22, DUSP4, DUSP5, DVL3, DYNC2I1, EAF2, EBAG9, EBI3, EBP, ECHDC3, ECI2, EDNRB, EFHC1, EFNA1, EGFL7, EGLN3, EIPR1, ELL2, ELMOD2, ELOVL6, EMC10, EME1, EN1, ENC1, ENDOD1, ENOX2, ENPEP, ENTPD1, ENTPD4, ENTPD8, ENTREP3, EPB41L1, EPB41L5, EPCAM, EPHA1, EPHX3, EPHX4, EPOP, EPSTI1, ERMN, ERP44, ERVV-2, ESAM, ESRRB, EVA1B, EXD2, EXD3, EXOC2, EXOC4, EXPH5, F2RL1, F3, FA2H, FAAP20, FAAP24, FABP3, FAM110B, FAM133B, FAM151A, FAM161A, FAM161B, FAM222A, FAM234B, FAM9C, FARP1, FARP2, FARSB, FBF1, FBXL12, FBXL19, FBXO31, FBXW11, FBXW8, FER, FEZ2, FGF13, FGFR1, FIGNL2, FIRRM, FITM2, FKBP5, FLYWCH1, FMR1NB, FN3K, FOS, FOXH1, FOXP1, FOXR1, FREY1, FRMD5, FRS3, FSTL1, FUCA1, FUCA2, FUNDC1, FUOM, FUZ, FXN, GABPB1, GAGE2B, GAL, GALK1, GALK2, GALNS, GALNT10, GALNT6, GALNT7, GALR2, GAS2L1, GAST, GATB, GBA1, GBX2, GCC1, GDPD3, GFUS, GJB3, GJB7, GLB1, GLIPR2, GLIS2, GLRX, GLUD2, GMIP, GNA12, GNB3, GOLGA8B, GOLM1, GOLT1A, GORASP1, GPAA1, GPR137, GPR161, GPR183, GPR19, GPR83, GPRC5A, GRAMD4, GSK3A, GSR, GSTO1, GTF2H2, GTF2H2C_2, H2AC11, H2AC12, H2AC13, H2AC17, H2AC20, H2BC3, H2BC9, H3C12, H3C2, H3C3, H4C11, H4C2, H4C5, HABP4, HAMP, HAPLN1, HAVCR1, HBP1, HCN3, HDHD2, HERC2, HERPUD1, HES2, HEXB, HIGD1B, HIGD1C, HINT2, HIP1R, HIVEP2, HJURP, HNRNPUL2, HOPX, HOXB4, HOXD1, HSF2, HSPA5, HUNK, HVCN1, HYAL4, IAH1, IDH1, IDH2, IDS, IFI30, IFITM1, IFNAR2, IFT46, IFT54, IFT57, IGDCC3, IGFBP6, IGLL1, IGSF8, IL10RB, IL18BP, IL34, ING4, INIP, INO80B, INPP5D, INSL4, INSL6, IPO11, IRF7, IRX2, IRX4, ISL1, ITLN2, ITM2A, ITPR2, ITPRIP, JAG1, JAML, JAZF1, JUND, KATNAL1, KCNAB3, KCNJ3, KCNN2, KCNRG, KCNS3, KCTD12, KCTD15, KCTD6, KDM5D, KDSR, KHDC1L, KIAA0040, KIAA0825, KIAA1328, KIDINS220, KIF13B, KIF2C, KLB, KLC2, KLF15, KLHL15, KLRG1, KLRG2, KRABD5, KRCC1, KRT18, LACTB2, LAMB2, LAMP2, LAYN, LDHD, LEMD1, LEPR, LEPROT, LGALS13, LHX4, LIM2, LIN52, LINS1, LIPA, LIPH, LIPT1, LLGL2, LMAN2L, LMBR1L, LMOD2, LONP2, LPAR2, LPCAT3, LPIN3, LPXN, LRCH1, LRCH3, LRIG3, LRPAP1, LRRC42, LRRCC1, LRSAM1, LSS, LTO1, LVRN, LY6G5C, LYPD3, LYSMD3, LZTS2, M1AP, MADD, MAGEA11, MAGEB2, MAGEC1, MAGEC2, MAML3, MANEA, MANSC1, MAP2K6, MAPKAPK2, MAPRE2, MARVELD2, MAST3, MATCAP2, MATN3, MBOAT1, MCC, MCOLN1, MED20, MED26, MEF2A, MERTK, MEST, METRNL, METTL14, METTL21A, METTL23, METTL27, MEX3A, MEX3D, MFAP5, MFGE8, MFSD2A, MFSD8, MGST2, MICA, MICAL2, MICB, MID1IP1, MINDY3, MINDY4, MKLN1, MLF1, MMUT, MNMIP1, MNS1, MOSPD1, MOSPD2, MPPE1, MPV17L, MPZ, MREG, MRGPRX2, MRS2, MSANTD4, MSMB, MSMO1, MSMP, MSX2, MTRR, MX1, MYCL, MYCN, MYD88, MYL11, MYL7, MYO18A, MYPOP, N4BP2, NAALAD2, NAGA, NANOG, NANOGNB, NANP, NAPB, NAV1, NBPF15, NCEH1, NCK2, NCOR2, NCR1, NDST1, NEIL3, NEK1, NEK6, NEMP1, NEU3, NEURL2, NFIL3, NFX1, NGLY1, NICN1, NIM1K, NIPAL1, NKIRAS1, NLE1, NLGN2, NMU, NNT, NOG, NOS1AP, NOS3, NOSTRIN, NPBWR1, NPC2, NPFF, NPIPB5, NPL, NPPA, NPW, NQO1, NR2F2, NR4A1, NR4A2, NRG4, NRSN2, NSF, NSL1, NSUN7, NT5DC2, NT5DC3, NT5E, NTAQ1, NTF3, NUAK1, NUDT13, NUDT17, NUDT19, NUDT9, NUP42, NUP62CL, NYNRIN, OCLN, OGFOD2, OGFRL1, OR2B6, OSBPL6, OSGIN1, OSR2, OSTM1, OTUD3, P2RX5, P2RY13, P4HA1, PABPC1L, PACC1, PACSIN1, PAEP, PAGE2, PAGE2B, PAGE5, PAK4, PALM3, PAOX, PAX9, PBX2, PCBD2, PCGF5, PCMTD1, PCP4, PDCL2, PDIA3, PDIA6, PDLIM1, PDZD11, PEMT, PEX10, PEX11A, PEX11B, PEX11G, PEX14, PEX19, PEX3, PFKL, PHETA2, PHOSPHO1, PHTF2, PIBF1, PICK1, PIGG, PIGK, PIGL, PIGP, PIK3C3, PIK3IP1, PIP4K2A, PIP5K1B, PISD, PITPNM1, PIWIL2, PIWIL4, PKIA, PKP2, PLA2G2A, PLBD1, PLCD4, PLD1, PLD6, PLEKHG4B, PLEKHM1, PLK1, PLK3, PLOD1, PLPPR2, PLSCR1, PODXL, POLR2M, POT1, POU5F1, POU5F1B, POU6F1, PPIC, PPIE, PPP1R18, PPP1R9B, PPT1, PRAP1, PRDM10, PRELID3A, PRICKLE4, PRMT9, PRODH, PROM1, PRPF19, PRPF3, PRPS1, PRPS1L1, PRPSAP1, PRR23B, PRR9, PRRG2, PRRT2, PRSS23, PRSS8, PRUNE1, PSD4, PTAFR, PTBP2, PTCD2, PTGES, PTGR1, PTK2B, PTMS, PTOV1, PTPN5, PTPRK, PURA, PXYLP1, PYCARD, PYGM, QDPR, QPCT, QPCTL, QTMAN, R3HCC1, RAB12, RAB37, RAB39A, RAB43, RABL6, RAD23B, RAD52, RAP1B, RAP2A, RASA2, RASGEF1A, RBKS, RCOR2, RDH13, RDM1, REC8, RETSAT, RFFL, RFK, RFPL4B, RFT1, RFX5, RGCC, RGP1, RGS13, RINL, RINT1, RMDN1, RND3, RNF169, RNF170, RNF187, RNF212B, RNF5, RNFT2, RNLS, RNPEP, RORA, RPAP2, RPN1, RPN2, RPRM, RPS6KA4, RPS6KA5, RSKR, RSPH9, RTN3, RTP3, RUMY2, RUNX1, RXRA, RXRB, S100A16, S100A2, SACK1D, SACK1E, SAMD1, SAMD10, SAYSD1, SCAMP2, SCD5, SCGB3A2, SCMH1, SCML2, SCN8A, SCPEP1, SDHC, SEC11C, SEC23A, SEC24A, SEC31B, SEC61A1, SELENOI, SELENOP, SEMA4A, SEMA6D, SENP2, SENP7, SERPINE1, SERPINE2, SGPL1, SGTB, SH2B3, SH3BP1, SH3BP2, SHCBP1, SHISAL2B, SHPK, SIAE, SLC12A3, SLC12A8, SLC15A2, SLC16A1, SLC16A11, SLC16A6, SLC17A5, SLC18B1, SLC19A3, SLC1A3, SLC22A5, SLC25A18, SLC25A19, SLC25A28, SLC25A35, SLC25A44, SLC28A3, SLC29A2, SLC2A1, SLC30A6, SLC31A1, SLC34A2, SLC35A2, SLC35B2, SLC35D4, SLC35E4, SLC35F2, SLC35F5, SLC35F6, SLC38A3, SLC38A9, SLC39A1, SLC39A14, SLC40A1, SLC4A11, SLC4A8, SLC66A2, SLC7A3, SLC7A4, SLC7A6OS, SLCO2B1, SMAD7, SMARCA1, SMCR8, SMIM1, SMIM20, SMIM3, SMIM5, SMOC2, SMPDL3B, SNX2, SNX30, SNX8, SOAT1, SOAT2, SOCS1, SOCS5, SOX12, SOX13, SPAG1, SPARC, SPATA17, SPATA18, SPATA7, SPDYA, SPEN, SPESP1, SPINK1, SPTBN1, SSBP4, ST3GAL1, ST3GAL2, ST3GAL4, ST7, STARD4, STAT3, STEAP1, STEAP1B, STIL, STK10, STK11, STK17B, STPG1, STT3A, STXBP1, STXBP3, STXBP6, STYK1, SUGCT, SUMF1, SUMF2, SUSD2, SUV39H1, SVIP, SYBU, SYK, SYPL1, SYT17, SYT2, TAAR5, TACC3, TACSTD2, TAGLN2, TANC2, TANGO2, TANGO6, TARS2, TAS2R5, TASP1, TBC1D12, TBL1X, TBL2, TBX2, TBXA2R, TCAF1, TCEA3, TCEAL1, TCEAL4, TCF20, TCL1B, TCTN1, TDRD7, TEK, TEKT3, TESK2, TEX11, TEX264, TEX35, TFF1, TFF2, TGFB1, TGFBI, THAP6, THG1L, TINAGL1, TIPE2, TKTL1, TLCD4, TLNRD1, TM7SF3, TMBIM1, TMBIM4, TMC6, TMED9, TMEM101, TMEM109, TMEM116, TMEM125, TMEM128, TMEM131L, TMEM168, TMEM17, TMEM171, TMEM175, TMEM177, TMEM179B, TMEM184C, TMEM185A, TMEM191B, TMEM25, TMEM250, TMEM35B, TMEM37, TMEM42, TMEM43, TMEM45B, TMEM50B, TMEM87B, TMPPE, TMPRSS13, TMPRSS2, TMPRSS4, TMSB15B, TNFAIP3, TNFRSF1B, TNFSF13B, TNK2, TNNT2, TNS1, TOM1L1, TOR1AIP1, TPBG, TPGS2, TPP1, TPST2, TRAM1L1, TRAPPC14, TREML2, TRIM14, TRIM17, TRIM29, TRIM41, TRIM45, TRIM65, TRIO, TRMT2B, TSEN15, TSEN2, TSEN54, TSLIG3B, TSPAN33, TSPAN4, TSPAN6, TSPYL6, TSTD1, TTC13, TTC28, TTC31, TTC39B, TTLL3, TUBB3, TUBB4A, TUFT1, TULP2, TVP23B, TXNDC11, TXNIP, UBALD2, UBE2H, UBE2NL, UBE3B, UBL3, UBR5, UEVLD, UFSP1, UGCG, UGDH, USH1C, USP15, USP18, USP27X, USP30, USP31, USP4, USP40, USP49, VANGL1, VCX3B, VEGFA, VEGFB, VPS35L, VPS50, VRK2, VSIG10, VSIR, WDCP, WDR44, WDR53, WDR55, WNT1, WNT6, XAB2, XRCC2, YAP1, YIPF1, YPEL2, ZBTB1, ZBTB7A, ZBTB7C, ZC3H12A, ZCCHC14, ZDHHC21, ZDHHC4, ZDHHC9, ZFHX3, ZFP28, ZFP37, ZFP69B, ZFYVE27, ZKSCAN1, ZMAT5, ZMYND11, ZNF112, ZNF121, ZNF133, ZNF141, ZNF169, ZNF174, ZNF180, ZNF189, ZNF214, ZNF223, ZNF224, ZNF225, ZNF251, ZNF268, ZNF273, ZNF280B, ZNF283, ZNF284, ZNF296, ZNF343, ZNF382, ZNF383, ZNF408, ZNF425, ZNF45, ZNF461, ZNF484, ZNF487, ZNF501, ZNF512, ZNF530, ZNF548, ZNF559, ZNF564, ZNF57, ZNF571, ZNF573, ZNF578, ZNF582, ZNF583, ZNF595, ZNF613, ZNF615, ZNF626, ZNF649, ZNF689, ZNF708, ZNF726, ZNF730, ZNF732, ZNF77, ZNF787, ZNF790, ZNF879, ZNRF1, ZRSR2, ZSCAN10, ZSWIM3, ZUP1, ZXDC
